Paper: PMC8454774
Gene lists read by software from the paper's tables and supplementary files (Rummagene). Names were converted to human gene symbols, whatever the organism studied; row order is not kept.

Column: Table2.XLSX-RIC_norm_on_WCE-Gene_names
Caption: Click here for additional data file
Genes (75): ACTG1, AHCY, ALDOA, ALYREF, CELF1, CISD1, CLPP, COASY, CRIP1, DAP, DCD, EDF1, EEF1A1, ELAVL1, EPRS1, FAU, FKBP3, FUBP3, GNG12, H1-4, H2AC20, H2AZ2, H2BC15, H4C1, HADHA, HMGB1, HNRNPA1, HNRNPA2B1, HNRNPA3, HNRNPAB, HNRNPC, HNRNPD, HNRNPH1, HNRNPK, HNRNPL, HNRNPR, HNRNPU, HSPA5, HSPA9, HSPD1, IGF2BP1, ILF3, KHSRP, LASP1, LIN7C, LRPPRC, MACF1, MATR3, NPM1, NUCLEOLIN, PABPC1, PABPC4, PEBP1, PTBP1, RALY, RBM3, REPS1, RPL26, RPL36A, RPL7A, RPS10, RPS11, RPS19, RPS2, RPS27A, RPS3, RRBP1, SERBP1, SLIRP, SND1, SYNCRIP, TARDBP, TCEA1, TIAL1, YBX1

Column: Table2.XLSX-RIC_norm_no_stringent-Gene_names; Table2.XLSX-Comparison_RIC_vs_OOPS-Gene_names
Caption: Click here for additional data file
Genes (142): ACO2, ACTG1, AHCY, ALDOA, ALYREF, ATP5F1C, CCDC12, CELF1, CISD1, CLASP2, CLPP, CLTB, COASY, CRIP1, CSDE1, DAP, DDX21, DDX3X, DNAJC1, EDF1, EEF1A1, EEF2, EIF3A, EIF3G, EIF4B, EIF4G1, ELAVL1, EML4, EPRS1, FAU, FKBP3, FUBP3, G3BP1, GLRX3, GNG12, GYS1, H1-4, H2AC20, H2AZ2, H2BC15, H3C15, H4C1, HADHA, HDLBP, HMGB1, HNRNPA1, HNRNPA2B1, HNRNPA3, HNRNPAB, HNRNPC, HNRNPD, HNRNPDL, HNRNPH1, HNRNPH2, HNRNPH3, HNRNPK, HNRNPL, HNRNPM, HNRNPR, HNRNPU, HP1BP3, HSP90B1, HSPA5, HSPA9, HSPD1, IGF2BP1, ILF3, KHSRP, LARP1, LASP1, LIN7C, LRPPRC, MACF1, MANF, MAP4, MARCKS, MATR3, NAT10, NDUFA7, NONO, NPM1, NQO1, NUCLEOLIN, P4HB, PABPC1, PABPC4, PCBP1, PCBP2, PDIA3, PDLIM5, PEBP1, PGAM1, PHGDH, PPIB, PTBP1, RALY, RBM3, RBMX, REPS1, RHOA, RPL10A, RPL17, RPL18, RPL26, RPL27, RPL3, RPL32, RPL36A, RPL6, RPL7A, RPL8, RPN1, RPS10, RPS11, RPS19, RPS2, RPS24, RPS27A, RPS3, RPS4X, RRBP1, RSL1D1, SEC31A, SERBP1, SF3B4, SFPQ, SLIRP, SND1, SRPRA, SRSF3, SSB, SSBP1, SUMO2, SYNCRIP, TARDBP, TCEA1, TIA1, TIAL1, TPI1, U2AF2, WNK1, YBX1

Column: Table1.XLSX-Significantly_regulated_WCE-Gene_names
Caption: Click here for additional data file
Genes (2034): AAAS, AACS, AARS1, AATF, ABCD3, ABCE1, ABCF1, ABCF2, ABHD10, ABHD14B, ABRACL, ACAA1, ACAA2, ACACA, ACADM, ACADVL, ACAT1, ACAT2, ACBD3, ACBD5, ACIN1, ACLY, ACO1, ACO2, ACOT7, ACOT9, ACOX1, ACP1, ACSL1, ACSL3, ACSL4, ACTC1, ACTL6A, ACTN1, ACTN4, ACTR1A, ACTR2, ACTR3, ADAM15, ADAM9, ADAR, ADD1, ADH5, ADI1, ADNP, ADRM1, ADSL, ADSS2, AFG3L2, AGFG1, AGK, AGL, AGMAT, AGPS, AHCY, AHCYL1, AHNAK, AHSA1, AIFM1, AIMP1, AIMP2, AK1, AK2, AK3, AK4, AKAP12, AKAP8, AKAP8L, AKR1A1, AKR1B1, AKR1C1, AKR1C3, AKR7A2, ALCAM, ALDH18A1, ALDH1A3, ALDH1B1, ALDH2, ALDH3A2, ALDH7A1, ALDH9A1, ALDOA, ALDOC, ALG1, ALPP, ALYREF, ANAPC7, ANKFY1, ANKHD1, ANKZF1, ANLN, ANP32A, ANP32B, ANP32E, ANXA1, ANXA11, ANXA2, ANXA3, ANXA4, ANXA5, ANXA6, ANXA7, ANXA8L1, AP1B1, AP1M1, AP2A1, AP2B1, AP2M1, APEH, APEX1, API5, APMAP, APOL2, APRT, AQR, ARCN1, ARF1, ARF4, ARF5, ARFGAP1, ARFIP1, ARHGAP1, ARHGDIA, ARHGEF1, ARIH1, ARL3, ARL6IP5, ARMC6, ARPC1B, ARPC2, ARPC3, ARPC4-TTLL3, ASF1B, ASNS, ASPH, ASS1, ATAD3A, ATAD3B, ATG3, ATG4B, ATG7, ATIC, ATL3, ATOX1, ATP1A1, ATP1B1, ATP1B3, ATP2A2, ATP2B1, ATP5F1A, ATP5F1B, ATP5F1C, ATP5F1D, ATP5MF, ATP5MG, ATP5PB, ATP5PD, ATP5PF, ATP5PO, ATP6AP2, ATP6V0D1, ATP6V1A, ATP6V1B2, ATP6V1C1, ATP6V1E1, ATP6V1G1, ATP6V1H, ATXN10, ATXN2, ATXN2L, B2M, BABAM1, BAG1, BAG2, BAG3, BAG6, BAIAP2, BAIAP2L1, BANF1, BASP1, BCAM, BCAP31, BCAS2, BCLAF1, BID, BIN1, BLMH, BLVRA, BLVRB, BOLA2, BOP1, BPNT1, BSG, BTF3, BTF3L4, BUB3, BZW1, BZW2, C11orf58, C1QBP, C8orf33, C9orf78, CACNA2D1, CACYBP, CAD, CALCOCO2, CALD1, CALM2, CALR, CALU, CAMK2D, CAND1, CANX, CAP1, CAPG, CAPN1, CAPN2, CAPNS1, CAPRIN1, CAPZA1, CAPZA2, CAPZB, CARHSP1, CARM1, CASP2, CASP3, CAST, CAT, CAVIN1, CAVIN3, CBR1, CBS, CBX3, CBX5, CCAR1, CCAR2, CCDC124, CCDC47, CCDC51, CCDC6, CCT2, CCT3, CCT4, CCT5, CCT6A, CCT7, CCT8, CD44, CD55, CD63, CD81, CD9, CDA, CDC123, CDC27, CDC37, CDC42, CDC5L, CDK2, CDK4, CDKN2A, CDKN2AIP, CDV3, CEBPZ, CELF1, CEP170, CFL1, CFL2, CGREF1, CHCHD2, CHCHD3, CHD4, CHERP, CHMP4A, CHMP4B, CHMP5, CHORDC1, CHP1, CHTF8, CHTOP, CIAO2B, CIAPIN1, CIRBP, CKAP4, CKAP5, CKB, CKMT1A, CLCC1, CLIC1, CLIC4, CLINT1, CLNS1A, CLPP, CLPTM1, CLPX, CLTA, CLTB, CLTC, CLU, CLUH, CMBL, CMPK1, CNBP, CNN2, CNOT1, CNOT12, CNOT9, CNP, CNPY2, COA4, COA6, COASY, COLGALT1, COMMD9, COMT, COPA, COPB1, COPB2, COPE, COPG1, COPG2, COPS2, COPS3, COPS4, COPS6, COPS8, COPZ1, CORO1B, CORO1C, COTL1, COX17, COX20, COX4I1, COX5A, COX5B, COX6B1, CPA4, CPM, CPNE1, CPNE3, CPS1, CPSF1, CPSF6, CPSF7, CPT1A, CPT2, CRK, CRKL, CRYZ, CS, CSDE1, CSE1L, CSNK2A1, CSNK2A2, CSRP1, CSTB, CSTF1, CSTF2, CSTF2T, CSTF3, CTBP1, CTBP2, CTCF, CTH, CTNNA1, CTNND1, CTPS1, CTSA, CTSD, CTTN, CUL1, CUL3, CUL4A, CUTA, CYB5B, CYB5R3, CYBRD1, CYC1, CYCS, CYFIP1, CYP51A1, CYRIB, CZIB, DAD1, DAG1, DAP, DAP3, DARS1, DARS2, DAZAP1, DBI, DBN1, DBNL, DBR1, DCPH1, DCPS, DCTN1, DCTN2, DCTN4, DCTPP1, DCUN1D1, DDAH1, DDB1, DDOST, DDT, DDX1, DDX17, DDX18, DDX19A, DDX21, DDX23, DDX24, DDX27, DDX39A, DDX39B, DDX3X, DDX42, DDX46, DDX47, DDX5, DDX50, DDX56, DDX6, DECR1, DEK, DENR, DFFA, DHCR7, DHRS1, DHRS7, DHX15, DHX16, DHX30, DHX36, DHX9, DIAPH1, DIDO1, DIP2B, DIS3, DKC1, DLAT, DLD, DLST, DNAAF5, DNAJA1, DNAJA2, DNAJA3, DNAJB1, DNAJB11, DNAJC11, DNAJC2, DNAJC21, DNAJC5, DNAJC7, DNAJC8, DNAJC9, DNM1L, DNM2, DNMT1, DNPH1, DNTTIP2, DOHH, DPM1, DPP3, DPP9, DPY30, DPYSL2, DR1, DRG1, DSG2, DSP, DST, DSTN, DTYMK, DUSP9, DUT, DYNC1H1, DYNC1I2, DYNC1LI1, DYNC1LI2, DYNLL1, DYNLRB1, DYNLT1, EBNA1BP2, EBP, ECH1, ECHS1, ECI1, ECI2, ECPAS, EDC4, EDF1, EEF1A1, EEF1A2, EEF1B2, EEF1D, EEF1E1, EEF1G, EEF2, EFHD2, EFTUD2, EGFR, EHD1, EHD2, EHD4, EIF1, EIF1AX, EIF2A, EIF2AK2, EIF2B2, EIF2S1, EIF2S2, EIF2S3, EIF3A, EIF3B, EIF3C, EIF3D, EIF3E, EIF3F, EIF3G, EIF3H, EIF3I, EIF3J, EIF3L, EIF3M, EIF4A1, EIF4A3, EIF4B, EIF4E, EIF4E2, EIF4G1, EIF4G2, EIF4H, EIF5, EIF5A, EIF5B, EIF6, ELAC2, ELAVL1, ELOB, ELOC, ELOVL1, ELP1, EMC1, EMC2, EMD, EMG1, EML2, EML4, ENAH, ENO1, ENO2, ENOPH1, ENSA, EPB41L1, EPCAM, EPHX1, EPRS1, EPS15L1, EPS8L2, ERGIC1, ERH, ERLIN2, ERMP1, ERO1A, ERP29, ERP44, ESD, ESYT1, ESYT2, ETF1, ETFA, ETFB, ETHE1, EWSR1, EXOC4, EXOSC1, EXOSC2, EXOSC4, EXOSC6, EZR, F11R, FABP5, FAF2, FAHD2A, FAM107B, FAM114A1, FAM120A, FAM162A, FARSA, FARSB, FASN, FASTKD4, FBL, FBXO2, FDFT1, FDPS, FEN1, FERMT2, FH, FHL2, FIP1L1, FIS1, FKBP10, FKBP15, FKBP1A, FKBP2, FKBP3, FKBP4, FKBP8, FLII, FLNA, FLNB, FLNC, FLOT1, FLOT2, FLYWCH2, FNTA, FOXK1, FRG1, FSCN1, FTH1, FTSJ3, FUBP1, FUBP3, FUS, FXR1, FXR2, G3BP1, G3BP2, G6PD, GAGE12F, GAGE13, GAK, GALE, GALK1, GALM, GALNT2, GAMT, GANAB, GAPDH, GAPVD1, GART, GATD3, GBA1, GBE1, GBF1, GCLM, GCN1, GCSH, GDI1, GDI2, GEMIN5, GET3, GFM1, GFPT1, GGCT, GIGYF2, GIPC1, GLMN, GLO1, GLOD4, GLRX3, GLS, GLUD1, GMFB, GMPS, GNAI1, GNAI2, GNAI3, GNAS, GNB1, GNB2, GNE, GNG12, GNL1, GNL3, GNPDA1, GNPNAT1, GNS, GOLGA2, GOLGB1, GOLIM4, GOLPH3, GORASP2, GOT1, GOT2, GPD2, GPI, GPKOW, GPRC5A, GPS1, GPX1, GRB2, GRHPR, GRSF1, GRWD1, GSK3B, GSN, GSPT1, GSR, GSS, GSTK1, GSTM3, GSTO1, GTF2F1, GTF2F2, GTF2I, GUK1, GYS1, H1-10, H1-2, H1-4, H1-5, H2AC20, H2AC6, H2AZ2, H2BC14, H3C1, H4C1, HACL1, HACL2, HADH, HADHA, HADHB, HARS1, HAT1, HBS1L, HCCS, HCFC1, HDAC1, HDAC2, HDGF, HDGFL2, HDHD5, HDLBP, HEATR1, HEATR5A, HEBP1, HECTD1, HEXIM1, HGH1, HGS, HIBADH, HINT1, HINT2, HK1, HLA-A, HM13, HMGA1, HMGB1, HMGB2, HMGB3, HMGCS1, HMGN1, HMGN2, HMOX2, HNRNPA0, HNRNPA1, HNRNPA2B1, HNRNPA3, HNRNPAB, HNRNPC, HNRNPDL, HNRNPF, HNRNPH1, HNRNPH2, HNRNPH3, HNRNPK, HNRNPL, HNRNPM, HNRNPR, HNRNPU, HNRNPUL1, HNRNPUL2, HOOK1, HP1BP3, HPCAL1, HPDL, HPRT1, HSBP1, HSD17B10, HSD17B4, HSDL2, HSP90AA1, HSP90AB1, HSP90B1, HSPA14, HSPA1B, HSPA4, HSPA4L, HSPA5, HSPA6, HSPA9, HSPB1, HSPBP1, HSPD1, HSPE1, HSPH1, HTATIP2, HTATSF1, HTRA2, HUWE1, HYOU1, IAH1, IARS1, IARS2, IDE, IDH1, IDH2, IDH3A, IDI1, IFI35, IFITM3, IFT25, IGBP1, IGF2BP1, IGF2BP3, IGF2R, IK, IKBIP, IKBKG, IL18, ILF2, ILF3, ILK, IMMT, IMPA2, IMPDH1, IMPDH2, INF2, INPPL1, INTS3, IPO4, IPO5, IPO7, IPO9, IQGAP1, IRF2BP2, ISOC1, ISYNA1, ITGA1, ITGA3, ITGA6, ITGAV, ITGB1, ITGB4, ITPA, ITPR3, IWS1, JPT1, JUP, KARS1, KDM1A, KHDRBS1, KHSRP, KIF11, KIF21A, KIF5B, KLC1, KLC2, KPNA1, KPNA2, KPNA4, KPNA6, KPNB1, KRT18, KTN1, KYAT3, L1CAM, LACTB2, LAMB1, LAMC1, LAMP1, LAMTOR1, LAMTOR5, LANCL1, LAP3, LARP1, LARP4, LARP4B, LARS1, LAS1L, LASP1, LBR, LDHA, LDHB, LETM1, LGALS1, LGALS3, LIMA1, LIMCH1, LIMS1, LMAN1, LMAN2, LMNA, LMNB1, LMNB2, LMO7, LONP1, LPP, LRBA, LRPAP1, LRPPRC, LRRC40, LRRC47, LRRC59, LRRFIP1, LSM14A, LSM2, LSM3, LSM4, LSM5, LSM7, LSM8, LTA4H, LUC7L3, LUZP1, LYAR, LYPLA1, LYPLA2, M6PR, MACF1, MACROH2A1, MAGEB2, MAGED2, MAGOH, MAN2A1, MANF, MAP2K2, MAP4, MAP7, MAPK1, MAPRE1, MARCKS, MARCKSL1, MAT2A, MAT2B, MATR3, MCFD2, MCM2, MCM3, MCM4, MCM5, MCM6, MCM7, MCMBP, MCRIP2, MCTS1, MCU, MDC1, MDH1, MDH2, ME1, ME2, MEPCE, METAP1, METAP2, METTL1, METTL13, MFAP1, MGST1, MGST3, MIF, MISP, MKI67, MOGS, MOV10, MPHOSPH10, MPRIP, MPST, MPZL1, MRE11, MRI1, MRPL13, MRPL14, MRPL15, MRPL17, MRPL23, MRPL37, MRPL4, MRPL43, MRPL44, MRPL49, MRPL50, MRPL54, MRPS22, MRPS34, MRTO4, MSH2, MSH6, MSI2, MSN, MSTO1, MT-CO2, MTA1, MTA2, MTAP, MTCH2, MTDH, MTHFD1, MTPN, MTREX, MTRR, MTX2, MVP, MYADM, MYBBP1A, MYG1, MYH10, MYH9, MYL1, MYL12A, MYL6, MYO1B, MYO1C, MYO1E, MYOF, MYPN, NAA10, NAA15, NAA50, NACA, NACC1, NADK2, NAE1, NAGK, NAMPT, NANS, NAP1L1, NAP1L4, NAPA, NARS1, NASP, NAT10, NAXE, NCAPD2, NCAPG, NCAPH, NCBP1, NCBP2, NCEH1, NCKAP1, NCOA4, NCSTN, NDC1, NDFIP2, NDRG1, NDRG2, NDRG3, NDUFA5, NDUFA8, NDUFA9, NDUFAF3, NDUFB10, NDUFB9, NDUFS1, NDUFS2, NDUFS3, NDUFS8, NDUFV1, NDUFV2, NENF, NES, NHERF1, NHP2, NIBAN1, NIBAN2, NIFK, NIPSNAP1, NIT1, NIT2, NLE1, NMD3, NME1, NME1-NME2, NMT1, NNMT, NNT, NOB1, NOC2L, NOL10, NOL3, NOL6, NOMO3, NONO, NOP10, NOP2, NOP53, NOP56, NOP58, NOSIP, NPEPPS, NPLOC4, NPM1, NPM3, NQO1, NQO2, NRAS, NRBP1, NRDC, NSDHL, NSF, NSFL1C, NSUN2, NT5C2, NT5C3A, NT5DC1, NTMT1, NUBP2, NUCB2, NUCKS1, NUCLEOLIN, NUDC, NUDCD2, NUDT12, NUDT21, NUDT5, NUDT9, NUFIP2, NUMA1, NUP107, NUP133, NUP153, NUP155, NUP160, NUP205, NUP210, NUP214, NUP35, NUP43, NUP50, NUP54, NUP62, NUP88, NUP93, NUP98, NUTF2, NXF1, NXN, OCIAD1, OGDH, OGFR, OGT, OLA1, OPA1, OSBP, OSBPL9, OTUB1, OVCA2, OXCT1, OXSR1, P3H1, P3H2, P3H3, P4HB, PA2G4, PABPC1, PABPC4, PABPN1, PACSIN2, PACSIN3, PAFAH1B1, PAFAH1B2, PAFAH1B3, PAICS, PAIP1, PAK2, PALLD, PAPSS1, PARK7, PARP1, PARVA, PAWR, PBK, PC, PCBD1, PCBP1, PCK2, PCMT1, PCNA, PCNP, PCYOX1, PDAP1, PDCD11, PDCD4, PDCD5, PDCD6, PDCD6IP, PDE12, PDE3A, PDHA1, PDHB, PDIA3, PDIA4, PDIA6, PDLIM1, PDLIM3, PDLIM5, PDLIM7, PDS5A, PDXDC1, PDXK, PEA15, PEBP1, PEG10, PELP1, PEPD, PES1, PEX19, PFAS, PFDN1, PFDN2, PFDN5, PFDN6, PFKFB2, PFKL, PFKM, PFKP, PFN1, PFN2, PGAM1, PGAM5, PGD, PGK1, PGLS, PGM1, PGM2, PGM3, PGP, PGRMC1, PGRMC2, PHAX, PHB1, PHB2, PHF5A, PHGDH, PHPT1, PICALM, PIK3C2A, PIK3C2B, PIN1, PIR, PITPNB, PITRM1, PKM, PKN1, PKN2, PLA2G4A, PLAA, PLCD3, PLD3, PLEC, PLIN3, PLOD1, PLOD3, PLP2, PLRG1, PLS1, PLS3, PLXNB2, PMM2, PMPCA, PMPCB, PMVK, PNN, PNP, PNPT1, PODXL, POFUT1, POGLUT3, POLD2, POLDIP3, POLR1A, POLR1B, POLR1C, POLR1G, POLR2B, POLR2C, POLR2E, POLR2H, POLR2I, PON2, POP1, POR, PPA1, PPA2, PPAT, PPFIA1, PPIA, PPIB, PPIC, PPID, PPIE, PPIF, PPIH, PPL, PPM1G, PPME1, PPP1CA, PPP1CB, PPP1CC, PPP1R12A, PPP1R13L, PPP1R14B, PPP2R1A, PPP2R2A, PPP2R5D, PPP2R5E, PPP4C, PPP5C, PPP6R3, PPT1, PQBP1, PRCC, PRDX1, PRDX2, PRDX3, PRDX4, PRDX5, PRDX6, PREB, PREP, PREPL, PRKAA1, PRKACA, PRKAR1A, PRKAR2A, PRKCI, PRKCSH, PRKD3, PRKDC, PRMT1, PRMT5, PROCR, PRP4K, PRPF19, PRPF3, PRPF31, PRPF38B, PRPF4, PRPF40A, PRPF6, PRPF8, PRPS1, PRPS2, PRPSAP1, PRRC1, PRRC2A, PRRC2C, PSAP, PSAT1, PSIP1, PSMA1, PSMA2, PSMA3, PSMA4, PSMA5, PSMA6, PSMA7, PSMB1, PSMB2, PSMB3, PSMB4, PSMB5, PSMB6, PSMB7, PSMC1, PSMC2, PSMC3, PSMC4, PSMC5, PSMC6, PSMD1, PSMD10, PSMD11, PSMD12, PSMD13, PSMD14, PSMD2, PSMD3, PSMD4, PSMD5, PSMD6, PSMD7, PSMD8, PSMD9, PSME1, PSME2, PSME3, PSMG1, PSPC1, PTBP1, PTER, PTGES, PTGES2, PTGES3, PTGFRN, PTGR1, PTMA, PTMS, PTPA, PTPN11, PTPN12, PTPRF, PTRH2, PTRHD1, PUF60, PUM1, PURA, PURB, PUS7, PWP2, PXN, PYCR1, PYCR2, PYGL, PYM1, RAB10, RAB11A, RAB13, RAB14, RAB18, RAB1A, RAB1B, RAB2A, RAB34, RAB35, RAB3GAP1, RAB3GAP2, RAB5C, RAB6A, RAB7A, RAB8A, RAB9A, RAC1, RACGAP1, RACK1, RAD21, RAD23A, RAD23B, RAD50, RAE1, RAI14, RALA, RAN, RANBP1, RANBP2, RANGAP1, RAP1A, RAP1B, RAP1GDS1, RARS1, RAVER1, RBBP4, RBBP7, RBM10, RBM12, RBM14, RBM15, RBM17, RBM19, RBM25, RBM26, RBM27, RBM28, RBM3, RBM39, RBM4, RBM42, RBM47, RBM8A, RBMX, RBX1, RCC1, RCC2, RCN1, RCN2, RCN3, RDH10, RDH11, RDX, RECQL, REEP5, RER1, REXO2, RFC1, RFC2, RFC3, RFC4, RHEB, RHOA, RHOG, RNH1, RNPEP, RNPS1, ROCK2, RPA1, RPA2, RPA3, RPAP3, RPE, RPL10, RPL10A, RPL11, RPL12, RPL13, RPL13A, RPL14, RPL17, RPL18, RPL18A, RPL19, RPL21, RPL22, RPL23, RPL23A, RPL24, RPL26, RPL27, RPL27A, RPL28, RPL29, RPL3, RPL30, RPL31, RPL32, RPL35, RPL35A, RPL36, RPL36A, RPL38, RPL4, RPL5, RPL6, RPL7, RPL7A, RPL8, RPL9, RPLP0, RPLP1, RPLP2, RPN1, RPN2, RPRD1B, RPRD2, RPS10, RPS11, RPS12, RPS13, RPS14, RPS15, RPS15A, RPS16, RPS17, RPS18, RPS19, RPS2, RPS20, RPS21, RPS24, RPS25, RPS27, RPS27A, RPS28, RPS3, RPS3A, RPS4X, RPS5, RPS6, RPS6KA3, RPS7, RPS8, RPS9, RPSA, RRAS2, RRBP1, RRM1, RRM2, RRP12, RRP1B, RRP8, RRP9, RRS1, RSL1D1, RTCA, RTCB, RTN3, RTN4, RTRAF, RUFY1, RUVBL1, RUVBL2, S100A10, S100A11, S100A13, S100A4, S100A6, S100P, SACM1L, SAFB, SAFB2, SAMHD1, SAMM50, SAP18, SAR1A, SAR1B, SARNP, SARS2, SART1, SART3, SBDS, SCAMP3, SCARB2, SCCPDH, SCFD1, SCP2, SCRIB, SCRN1, SCYL1, SDCBP, SDF4, SDHA, SEC13, SEC16A, SEC22B, SEC23A, SEC23B, SEC23IP, SEC24A, SEC24C, SEC24D, SEC31A, SEC61B, SEC63, SELENBP1, SEPHS1, SERBP1, SERPINB5, SERPINB6, SERPINH1, SET, SETD3, SF1, SF3A1, SF3A2, SF3A3, SF3B1, SF3B2, SF3B3, SF3B4, SF3B5, SF3B6, SFN, SFPQ, SFXN1, SGTA, SH3BGRL, SH3BGRL3, SH3GL1, SH3GLB1, SHC1, SHMT1, SHMT2, SHOC2, SKIC8, SKP1, SLC16A1, SLC1A5, SLC25A1, SLC25A11, SLC25A13, SLC25A24, SLC25A3, SLC25A5, SLC25A6, SLC27A2, SLC30A7, SLC38A2, SLC39A14, SLC3A2, SLC7A5, SLIRP, SLK, SLTM, SMARCA5, SMARCC1, SMARCC2, SMARCE1, SMC1A, SMC2, SMC3, SMC4, SMCHD1, SMNDC1, SMS, SMU1, SNAP23, SNCA, SND1, SNRNP200, SNRNP40, SNRNP70, SNRPA, SNRPA1, SNRPB, SNRPC, SNRPD1, SNRPD2, SNRPD3, SNRPE, SNRPF, SNRPG, SNU13, SNW1, SNX1, SNX12, SNX2, SNX27, SNX3, SNX6, SOAT1, SOD1, SOD2, SON, SORD, SP1, SPAG7, SPAG9, SPART, SPCS2, SPCS3, SPR, SPTAN1, SPTLC2, SQOR, SQSTM1, SRI, SRM, SRP14, SRP54, SRP68, SRP72, SRP9, SRPK2, SRPRA, SRPRB, SRRM1, SRRM2, SRRT, SRSF1, SRSF10, SRSF11, SRSF2, SRSF3, SRSF5, SRSF6, SRSF7, SRSF9, SSB, SSBP1, SSR1, SSR4, SSRP1, SSU72, ST13, STAT1, STAT3, STAU2, STIP1, STK24, STK26, STMN1, STMN2, STOML2, STRAP, STRN, STT3A, STT3B, STUB1, STX7, STXBP2, STXBP3, SUB1, SUCLA2, SUGT1, SUMF2, SUMO2, SUPT16H, SUPT5H, SUPT6H, SURF4, SUSD2, SWAP70, SYAP1, SYMPK, SYNCRIP, SYNE2, TAF10, TAF15, TAGLN2, TALDO1, TARDBP, TARS1, TAX1BP3, TBCA, TBCD, TBL1XR1, TBL2, TBL3, TCAF1, TCEA1, TCERG1, TCOF1, TCP1, TECR, TES, TFCP2, TFG, TFRC, THOC2, THOC3, THOP1, THRAP3, THUMPD1, TIA1, TIMM13, TIMM44, TIMM50, TIMM8A, TIPRL, TJP1, TJP2, TKT, TLE3, TLN1, TM9SF3, TMCO1, TMED10, TMED4, TMED7-TICAM2, TMED9, TMEM165, TMEM214, TMEM33, TMEM43, TMOD3, TMPO, TMSB4X, TMT1A, TMX1, TNFAIP8, TNPO1, TNPO3, TOM1, TOMM22, TOMM34, TOMM40, TOMM70, TOP1, TOP2A, TOP2B, TOR1AIP1, TP53BP1, TPD52, TPD52L1, TPD52L2, TPI1, TPP2, TPR, TPT1, TRA2A, TRA2B, TRAM1, TRAP1, TRIM25, TRIM28, TRIM29, TRIM33, TRIP12, TRIP13, TRIP6, TRMT1, TRMT10C, TRMT112, TSFM, TSLIG3A, TSLIG3B, TSN, TSNAX, TSR1, TST, TTC1, TTLL12, TUBA1C, TUBA4A, TUBB, TUBB2A, TUBB3, TUBB4A, TUBB4B, TUBB6, TUBB8, TUBG1, TUFM, TWF1, TWF2, TXLNA, TXN, TXNDC12, TXNDC17, TXNDC5, TXNL1, TXNRD1, TYMS, U2AF1, U2AF2, U2SURP, UAP1, UBA1, UBA2, UBA3, UBA5, UBA6, UBAP2, UBAP2L, UBE2D3, UBE2I, UBE2K, UBE2L3, UBE2M, UBE2N, UBE2V1, UBE2V2, UBE2Z, UBE4B, UBQLN1, UBQLN2, UBQLN4, UBR4, UBR5, UBTF, UBXN1, UBXN4, UBXN7, UCHL3, UCK2, UFM1, UGDH, UGGT1, UGP2, UHRF1, UMPS, UNC45A, UPF1, UQCRB, UQCRC1, UQCRC2, UQCRFS1, UQCRH, UROD, USO1, USP10, USP11, USP14, USP15, USP47, USP5, USP7, USP9X, UTP14A, VAMP3, VAPA, VAPB, VARS1, VASP, VAT1, VAV2, VBP1, VCL, VCP, VDAC1, VDAC2, VDAC3, VIM, VPS26A, VPS28, VPS29, VPS35, VTA1, WARS1, WBP11, WDHD1, WDR1, WDR36, WDR43, WDR44, WDR77, WNK1, WTAP, XPNPEP1, XPO1, XPO5, XPO7, XPOT, XRCC5, XRCC6, XRN2, YAP1, YARS1, YARS2, YBX1, YBX3, YKT6, YTHDC1, YTHDF2, YWHAB, YWHAE, YWHAG, YWHAH, YWHAQ, YWHAZ, ZC3H11A, ZC3H15, ZC3HAV1, ZFR, ZNF207, ZNF326, ZNF622, ZNRD2, ZPR1, ZRANB2, ZW10, ZYX

Column: Table1.XLSX-Significantly_reg_Interface-Gene_names
Caption: Click here for additional data file
Genes (417): AARS1, ABCF2, ACLY, ACTC1, AHNAK, AKAP8, AKAP8L, ALCAM, ALDOA, ALPP, ALYREF, ANP32A, ANP32E, ANXA2, API5, ATP1A1, ATP1B1, ATP1B3, ATP2A2, ATP5F1A, ATP5F1B, ATXN2L, BCLAF1, BSG, CAD, CALCOCO2, CALR, CANX, CAPRIN1, CCAR1, CCAR2, CCT2, CCT3, CCT4, CCT5, CCT6A, CCT8, CD44, CD55, CDC37, CDKN2A, CEBPZ, CELF1, CFL1, CHERP, CIRBP, CKAP4, CKB, CLIC1, CLTC, CLU, CNBP, COPA, COPB1, COPG1, CPS1, CPSF6, CPSF7, CSDE1, CSRP1, CSTF2, CSTF2T, CTPS1, CTTN, DAG1, DAZAP1, DDX1, DDX17, DDX18, DDX21, DDX23, DDX24, DDX27, DDX3X, DDX46, DDX5, DDX56, DEK, DHX15, DHX30, DHX9, DNAJC7, DNTTIP2, DSP, DSTN, DYNC1H1, EBNA1BP2, EDF1, EEF1A1, EEF1G, EEF2, EGFR, EIF2S2, EIF3C, EIF4A1, EIF4A3, EIF4B, EIF4G1, EIF5, EIF5A, EIF5B, ELAVL1, ENO1, EPRS1, ETFB, EWSR1, FAM120A, FASN, FBL, FEN1, FKBP10, FLNA, FLNB, FLNC, FSCN1, FTH1, FTSJ3, FUBP1, FUBP3, FUS, G3BP1, GAPDH, GLRX3, GNL3, GNS, GPC1, GPRC5A, GRSF1, GSTM3, H2AZ2, HADHA, HDLBP, HINT1, HMGB1, HMGCS1, HNRNPA0, HNRNPA1, HNRNPA2B1, HNRNPA3, HNRNPAB, HNRNPC, HNRNPD, HNRNPDL, HNRNPF, HNRNPH1, HNRNPH2, HNRNPH3, HNRNPK, HNRNPL, HNRNPM, HNRNPR, HNRNPU, HNRNPUL1, HNRNPUL2, HSD17B10, HSP90AA1, HSP90AB1, HSP90B1, HSPA5, HSPA6, HSPA9, HSPB1, HSPD1, HTATSF1, IDH1, IGF2BP1, ILF2, ILF3, IMPDH2, IPO5, IPO7, IQGAP1, ITGA1, ITGA3, ITGB1, IWS1, JUP, KHDRBS1, KHSRP, KPNA2, KPNB1, KRT18, KTN1, L1CAM, LAMB1, LAMC1, LAMP1, LDHA, LDHB, LGALS1, LMNA, LMNB1, LRPPRC, LRRC59, LUC7L3, LYPD3, M6PR, MANF, MAT2A, MATR3, MCM3, MKI67, MPZL1, MRPL13, MRPL37, MRPL43, MSI2, MTDH, MTHFD1, MYBBP1A, MYH9, MYL6, NAP1L1, NCOA4, NCSTN, NHP2, NOLC1, NONO, NOP2, NOP56, NOP58, NPM1, NSUN2, NUCLEOLIN, P4HB, PA2G4, PABPC1, PABPC4, PABPN1, PARP1, PCBP1, PDCD11, PDCD6IP, PDIA3, PDIA6, PFN1, PGK1, PHGDH, PKM, PNN, PODXL, PPIA, PPP2R1A, PRDX1, PRDX6, PRKAR1A, PRKCSH, PRKDC, PROCR, PRP4K, PRPF40A, PRPF8, PRRC2C, PSAP, PSMA4, PSMC2, PSPC1, PTBP1, PTGES3, PUF60, PWP2, RACGAP1, RACK1, RALY, RAN, RANBP1, RAVER1, RBM10, RBM12, RBM14, RBM15, RBM19, RBM25, RBM27, RBM28, RBM3, RBM39, RBM4, RBM47, RBMX, RNPS1, ROCK2, RPL10A, RPL11, RPL13, RPL13A, RPL14, RPL17, RPL18, RPL18A, RPL22, RPL23, RPL23A, RPL24, RPL26, RPL27, RPL27A, RPL29, RPL3, RPL31, RPL4, RPL5, RPL6, RPL7, RPL8, RPS11, RPS12, RPS14, RPS16, RPS19, RPS2, RPS20, RPS24, RPS27, RPS28, RPS3, RPS3A, RPS4X, RPS5, RPS6, RPS7, RPS8, RPS9, RPSA, RRBP1, RRP12, RRP1B, RRS1, RSL1D1, S100A11, S100A6, SAFB, SAFB2, SCARB2, SEC22B, SEC61B, SERPINH1, SF1, SF3A1, SF3A3, SF3B1, SF3B2, SF3B4, SFN, SFPQ, SLC1A5, SLC39A14, SLC3A2, SLC7A5, SLIRP, SLTM, SND1, SNRNP70, SNRPB, SNRPD3, SNRPG, SON, SPEN, SQSTM1, SRRM2, SRRT, SRSF1, SRSF10, SRSF11, SRSF2, SRSF3, SRSF5, SRSF7, SRSF9, SSB, SSBP1, SSRP1, STIP1, SUPT16H, SYNCRIP, TAF15, TAGLN2, TARDBP, TCP1, TFRC, THRAP3, TIA1, TIAL1, TLN1, TOP1, TPI1, TRA2A, TRA2B, TRMT10C, TUBA4A, TUBB, TUBB4B, TUBB6, TUFM, TXNDC5, U2AF1, U2AF2, U2SURP, UBA1, UBAP2L, UBTF, USP5, UTP14A, VIM, XRCC5, XRCC6, XRN2, YBX1, YBX3, YWHAE, YWHAG, YWHAQ, YWHAZ, ZC3H11A, ZC3HAV1, ZFR, ZNF326

Column: Table1.XLSX-Interface_normalized_on_WCE-Gene_names
Caption: Click here for additional data file
Genes (410): AARS1, ABCF2, ACLY, ACTC1, AHNAK, AKAP8, AKAP8L, ALCAM, ALDOA, ALPP, ALYREF, ANP32A, ANP32E, ANXA2, API5, ATP1A1, ATP1B1, ATP1B3, ATP2A2, ATP5F1A, ATP5F1B, ATXN2L, BCLAF1, BSG, CAD, CALCOCO2, CALR, CANX, CAPRIN1, CCAR1, CCAR2, CCT2, CCT3, CCT4, CCT5, CCT6A, CCT8, CD44, CD55, CDC37, CDKN2A, CEBPZ, CELF1, CFL1, CHERP, CIRBP, CKAP4, CKB, CLIC1, CLTC, CLU, CNBP, COPA, COPB1, COPG1, CPS1, CPSF6, CPSF7, CSDE1, CSRP1, CSTF2, CSTF2T, CTPS1, CTTN, DAG1, DAZAP1, DDX1, DDX17, DDX18, DDX21, DDX23, DDX24, DDX27, DDX3X, DDX46, DDX5, DDX56, DEK, DHX15, DHX30, DHX9, DNAJC7, DNTTIP2, DSP, DSTN, DYNC1H1, EBNA1BP2, EDF1, EEF1A1, EEF1G, EEF2, EGFR, EIF2S2, EIF3C, EIF4A1, EIF4A3, EIF4B, EIF4G1, EIF5, EIF5A, EIF5B, ELAVL1, ENO1, EPRS1, ETFB, EWSR1, FAM120A, FASN, FBL, FEN1, FKBP10, FLNA, FLNB, FLNC, FSCN1, FTH1, FTSJ3, FUBP1, FUBP3, FUS, G3BP1, GAPDH, GLRX3, GNL3, GNS, GPRC5A, GRSF1, GSTM3, H2AZ2, HADHA, HDLBP, HINT1, HMGB1, HMGCS1, HNRNPA0, HNRNPA1, HNRNPA2B1, HNRNPA3, HNRNPAB, HNRNPC, HNRNPDL, HNRNPF, HNRNPH1, HNRNPH2, HNRNPH3, HNRNPK, HNRNPL, HNRNPM, HNRNPR, HNRNPU, HNRNPUL1, HNRNPUL2, HSD17B10, HSP90AA1, HSP90AB1, HSP90B1, HSPA5, HSPA6, HSPA9, HSPB1, HSPD1, HTATSF1, IDH1, IGF2BP1, ILF2, ILF3, IMPDH2, IPO5, IPO7, IQGAP1, ITGA1, ITGA3, ITGB1, IWS1, JUP, KHDRBS1, KHSRP, KPNA2, KPNB1, KRT18, KTN1, L1CAM, LAMB1, LAMC1, LAMP1, LDHA, LDHB, LGALS1, LMNA, LMNB1, LRPPRC, LRRC59, LUC7L3, M6PR, MANF, MAT2A, MATR3, MCM3, MKI67, MPZL1, MRPL13, MRPL37, MRPL43, MSI2, MTDH, MTHFD1, MYBBP1A, MYH9, MYL6, NAP1L1, NCOA4, NCSTN, NHP2, NONO, NOP2, NOP56, NOP58, NPM1, NSUN2, NUCLEOLIN, P4HB, PA2G4, PABPC1, PABPC4, PABPN1, PARP1, PCBP1, PDCD11, PDCD6IP, PDIA3, PDIA6, PFN1, PGK1, PHGDH, PKM, PNN, PODXL, PPIA, PPP2R1A, PRDX1, PRDX6, PRKAR1A, PRKCSH, PRKDC, PROCR, PRP4K, PRPF40A, PRPF8, PRRC2C, PSAP, PSMA4, PSMC2, PSPC1, PTBP1, PTGES3, PUF60, PWP2, RACGAP1, RACK1, RAN, RANBP1, RAVER1, RBM10, RBM12, RBM14, RBM15, RBM19, RBM25, RBM27, RBM28, RBM3, RBM39, RBM4, RBM47, RBMX, RNPS1, ROCK2, RPL10A, RPL11, RPL13, RPL13A, RPL14, RPL17, RPL18, RPL18A, RPL22, RPL23, RPL23A, RPL24, RPL26, RPL27, RPL27A, RPL29, RPL3, RPL31, RPL4, RPL5, RPL6, RPL7, RPL8, RPS11, RPS12, RPS14, RPS16, RPS19, RPS2, RPS20, RPS24, RPS27, RPS28, RPS3, RPS3A, RPS4X, RPS5, RPS6, RPS7, RPS8, RPS9, RPSA, RRBP1, RRP12, RRP1B, RRS1, RSL1D1, S100A11, S100A6, SAFB, SAFB2, SCARB2, SEC22B, SEC61B, SERPINH1, SF1, SF3A1, SF3A3, SF3B1, SF3B2, SF3B4, SFN, SFPQ, SLC1A5, SLC39A14, SLC3A2, SLC7A5, SLIRP, SLTM, SND1, SNRNP70, SNRPB, SNRPD3, SNRPG, SON, SQSTM1, SRRM2, SRRT, SRSF1, SRSF10, SRSF11, SRSF2, SRSF3, SRSF5, SRSF7, SRSF9, SSB, SSBP1, SSRP1, STIP1, SUPT16H, SYNCRIP, TAF15, TAGLN2, TARDBP, TCP1, TFRC, THRAP3, TIA1, TLN1, TOP1, TPI1, TRA2A, TRA2B, TRMT10C, TUBA4A, TUBB, TUBB4B, TUBB6, TUFM, TXNDC5, U2AF1, U2AF2, U2SURP, UBA1, UBAP2L, UBTF, USP5, UTP14A, VIM, XRCC5, XRCC6, XRN2, YBX1, YBX3, YWHAE, YWHAG, YWHAQ, YWHAZ, ZC3H11A, ZC3HAV1, ZFR, ZNF326
